Paper: PMC11538867
Source: Rummagene, which extracts columns of genes from supplementary tables. Genes are given as human symbols even where the study used another organism, and not in the table's order.

Column: mmc1.docx-0-Gene_Name
Genes (26): RND1, SEC14L5, CCL1, ASPA, ATP6V1G3, SLC9A5, RHOBTB3, NOS1, ART1, TARP, SLC35E4, SPIRE1, USH2A, PDE1B, ROM1, HPSE2, ALDH1A1, PLA2G4F, EGR3, ABCB9, LITAF, COXFA4L3, PLA2G2E, PURG, RBM11, CD3E

Column: mmc2.docx-0-Gene_Name
Genes (165): OCM2, CENPF, LGI1, C1orf159, MTURN, ITGBL1, CYP7B1, ESM1, SHLD1, PLAG1, PLCB4, NCAPG, RASD2, LRRC23, KCNJ5, CIP2A, HUNK, ADAMTS5, RAD51, TTC39C, BCAS1, DEPDC7, WDR35, GTSE1, PLPPR5, PLK1, E2F8, PRMT8, BORA, KIF2C, SHCBP1, COL14A1, PPP1R1C, FANCB, HMMR, ROR2, RABL2A, PCNX4, TMEM26, DNA2, ETNK2, CSAD, CCDC18, CENPK, MACROH2A2, HELLS, PANX1, SLC24A5, PRR11, PEX11G, PAPLN, GABRB2, PTHLH, TBCCD1, ZNF516, SGO1, KATNAL1, AURKA, KCTD18, MELTF, CEP78, FRMD4B, DGLUCY, TWIST1, TOR3A, BBS4, HOXB3, MDK, CNMD, FABP9, BUB1, C5orf34, DEPDC1, THBS4, LAMA3, GRIN3B, SLC3A1, CKS2, NCAPD3, CENPL, BCHE, RIMKLB, CDCA3, KERA, ADCY2, MMP16, NRG1, MTFR2, KIF18A, MFAP2, FREM2, CENPS, CENPI, HAUS3, ST8SIA5, FREM1, IL17RD, ITGB3BP, LRP11, NEK2, HOXA2, GINS1, THBS2, CENPE, CRABP2, TMEM17, FOXP2, ARHGEF39, CHRM4, CCNI2, DYNLRB2, THSD4, RBBP8, ARL16, ECT2, SLC19A2, RGS7BP, GPR27, FLRT3, PDE1A, MELK, SORCS2, SKA3, MYBPC3, ARHGAP19, DENND3, DYNC2LI1, FIGNL1, KIF15, GDPD5, NEK8, CHDH, HJURP, C1QTNF7, TSHZ1, KIF4B, NCAPG2, NCAPH2, KLHDC8A, DSCC1, ISM1, PTPRT, RERG, UBXN2B, HBE1, TMPPE, CENPC, CENPP, PROCR, LIN7A, FOXI2, AHSG, ADCK2, CENPM, TMEM68, CDKN3, SPINK5, PRIMPOL, NCAPH, CPZ, SPATA4, PGGHG, ZNF385B, BRCA1, ENPP6

Column: mmc3.docx-0-Gene_Name
Genes (37): GLS2, LUM, PLSCR5, PRPS2, FSHR, ZNF831, ECT2, EYA1, GAS2, ADD3, GTSE1, COL15A1, KLHDC1, DEPDC7, DACH1, MAPK4, E2F8, ASPM, SH2D1A, KCTD18, DCN, ICOS, HDAC9, ARHGEF26, TNRC6B, SGMS2, MBTPS2, IGF2BP3, LIMS1, PLA2G4F, ZNF385B, PALMD, RHOBTB1, CACNA1C, PLCB4, ROBO1, FBN3
